Paper: PMC3140206
Source: Rummagene, which extracts columns of genes from supplementary tables. Genes are given as human symbols even where the study used another organism, and not in the table's order.

Column: v1.xml-Table_II-Gene_Symbol
Genes (35): ITK BCL11B PRKCQ CD3G IL7R FCMR MS4A1 THY1 CD79B PLAC8 LY6D BLNK CD247 CD3D FYB1 CD6 LYN TRA CD74 NAPSA TNFRSF13C PRKCH AMPD1 RASGRP3 BANK1 SCD LY86 SRPK3 IGFBP4 TCF7 HHEX CR2 CD27 LAT TRAT1
